Paper: PMC4264909
Source: Rummagene, which extracts columns of genes from supplementary tables. Genes are given as human symbols even where the study used another organism, and not in the table's order.

Column: imm0144-0045.nxml--Gene
Caption: 468 probes (detection P-value < 0·01 in > 50% of cases) of which only **3**  Gene outlier analysis using microarray data from unstimulated monocyte-derived macrophages (MDM) from healthy controls (HC; n = 42) and Crohn's disease patients (CD; n = 58)OPTN*ADAMDEC1*CCL22TPSAB1AIF1ADAMDEC1AKR1C3FPR1ECHDC2TSPAN33TIMM10CLECL1ALOX5APLOC649143EEF1GTFGGYPCGSTM1PDPNCMTM8MT1GRPS6KA2GREM1DYSF
Genes (20): ADAMDEC1, AIF1, AKR1C3, ALOX5AP, CCL22, CMTM8, DYSF, ECHDC2, EEF1G, FPR1, GREM1, GSTM1, GYPC, MT1G, PDPN, RPS6KA2, TFG, TIMM10, TPSAB1, TSPAN33
